Paper: PMC2518499
Source: Rummagene, which extracts columns of genes from supplementary tables. Genes are given as human symbols even where the study used another organism, and not in the table's order.

Column: db07-0924_db07-0924[1].supplemental.doc-0-Gene
Caption: Online-Only Appendix
Genes (5): CD68, FBN1, NPPA, NPPB, SPP1
